Paper: PMC11165088
Gene lists read by software from the paper's tables and supplementary files (Rummagene). Names were converted to human gene symbols, whatever the organism studied; row order is not kept.

Column: fendo-15-1373774.nxml-Table_3-Gene_s
Genes (25): ATG12 ATG5 CSNK2A2 CSNK2B FUNDC1 MAP1LC3A MAP1LC3B MFN1 MFN2 PGAM5 PINK1 PRKN RPS27A SQSTM1 SRC TOMM20 TOMM22 TOMM40 TOMM5 TOMM70 UBA52 UBB UBC ULK1 VDAC1

Column: Table_1.xlsx-Stable_2-Supplement_Table_2_The_gene_significance_and_module_membership_values_of_darkolivegreen_and_skyblue_modules
Genes (363): AACS ABCD1 ABHD8 ABR ADHFE1 ADRB1 AHCY AKAP11 AKAP8 ALDH1L1 ALKBH4 ANKRD36C ANKS4B ANO8 ARHGAP42 ARHGAP5 ARPC1A B9D2 BCAS2 BCDIN3D BEST4 BHLHE23 BMERB1 BNC1 BOK BPTF BSG BTG4 C22orf15 CA5A CABP5 CACNA2D3 CCDC102A CCDC106 CCDC121 CCDC71 CCN5 CCZ1B CD300LG CD5L CD8A CDC37 CDC42EP5 CDH8 CDT1 CEP104 CGA CHRNA10 CILP CIROZ CITED1 CKS1B CLCN6 CLEC11A CLPX COL8A2 COLEC10 COPE COQ9 COX6A2 CPNE7 CREG1 CSNK1G3 CTNNAL1 CTSD CTSE CTXN1 CXCL10 CXCR2 CYP1A1 DAB1 DAPL1 DBNDD1 DDN DEFA4 DEFB114 DES DEXI DHRS1 DMRT2 DOC2B DOK4 DPPA2 DTX1 DUS1L DUSP3 DUSP9 DVL1 DYRK4 EFS ELANE ELAVL3 ENPP3 ENPP7 EPOP FAM81A FBRSL1 FBXL7 FGB FGF19 FIBIN FIZ1 FKBP10 FLG FOXC2 FOXS1 FSD1 FSHR FTHL17 FXYD1 GALC GAST GDF2 GET3 GGPS1 GHSR GLDC GLTPD2 GNB5 GPATCH8 GPBP1L1 GPIHBP1 GPM6A GPNMB GPR101 GPR15LG H2BC14 HAMP HAND1 HAUS1 HBQ1 HOXB1 HOXC8 HOXD12 HRH1 HS3ST4 HSD3B1 HSPB8 HTRA3 IAH1 IFNA1 IFNA16 IFNB1 IGFBP4 IL15RA ILF2 ILK IMPDH2 INCENP IRX5 JOSD2 KCNJ9 KCNK13 KCNN1 KIAA2013 KIF4A KLHL26 KLRG2 KNDC1 KPLCE KRT20 KRT36 KRT6A KRT83 LCK LDHD LGALS13 LGALS2 LGALS9 LMAN1L LMOD1 LONP1 LRTM2 MACROH2A2 MAP1LC3B MDFI MEIS3 MEOX2 MEPE MESP2 MIOS MMP12 MOAP1 MOS MPND MPP4 MRPL12 MRPL33 MRPS15 MRPS26 MSI1 MSMB MYBBP1A MYCN N4BP3 NAGPA NANP NDE1 NETO1 NEURL1B NEUROD4 NFXL1 NGLY1 NKD1 NKD2 NPPC NPY1R NR1I2 NRBP1 NRTN NUDT10 NYX OGDH ONECUT1 OR2J3 OR3A2 OR51B6 OR52A1 OR5J2 OR5P2 OR5P3 OR6B1 OR7E24 OSGIN1 OSGIN2 OXA1L OXGR1 OXTR PAK4 PAXX PBOV1 PCBP4 PDC PDHX PGCKA1 PITPNM1 PKM PLK5 PLXNB3 PNLIPRP1 POLE3 POLR1G POM121C POU1F1 PPBP PPIL1 PPP1R26 PPP1R27 PRM3 PRSS53 PSMB7 PSMD6 PSMD8 PTGER1 PTPMT1 PTS PUSL1 RAB26 RAB3A RAD23A RAMP1 RECQL4 RGS9BP RHBDF2 RHOD RILPL1 RNF11 RNF115 RPUSD1 RTL8A RTN4RL1 RWDD4 S100A10 SACK1G SAFB2 SAMD8 SART1 SCAF8 SCNN1B SEMA3F SEMA6A SERPINB12 SFRP5 SGTA SH3GL1 SLC15A1 SLC17A2 SLC17A6 SLC35A4 SMIM43 SOWAHA SOX21 SPAG11A SPCS2 SPDYE2 SPIB SPRED3 SPTBN2 SPTBN4 SRBD1 SRRM2 SSTR4 STEAP1B STMN2 STX1A SUMO3 SYCN SYT2 SYT8 SYT9 TAAR8 TADA3 TAF1C TAS2R16 TAS2R39 TBC1D10C TCN1 TEAD4 TESC TEX19 TEX35 TGM1 THRB TMEM186 TMEM61 TMOD1 TNRC6C TOB1 TOP6BL TOR1B TPSB2 TPTE TRIM65 TRPM4 TSPAN13 TUFT1 TUG1 UBTD1 UCMA UCN3 UNC13B UPK2 UQCR11 USH1G USHBP1 WFDC13 WNT9A XCL1 XKR7 ZAP70 ZC3H3 ZC3H6 ZCCHC13 ZFP3 ZFYVE21 ZMYND19 ZNF165 ZNF256 ZNF408 ZNF764 ZNF765 ZNF850 ZNRD2
